Paper: PMC9715678
Gene lists read by software from the paper's tables and supplementary files (Rummagene). Names were converted to human gene symbols, whatever the organism studied; row order is not kept.

Column: 42003_2022_Article_4269.pdf-7-JARID2
Genes (21): NANOG, CTCF, ZIC3, MEF2C, SOX2, MEF2A, EOMES, HEY1, NEUROG2, SPI1, ASCL1, OLIG2, MYOD1, KDM5B, FOSB, HEY2, TET1, VSX2, MYC, POU5F1, ATOH1
